Paper: PMC5403767
Gene lists read by software from the paper's tables and supplementary files (Rummagene). Names were converted to human gene symbols, whatever the organism studied; row order is not kept.

Column: mmc2.xlsx-Table_S2-Unnamed_1
Caption: Supplementary Table CaptionTable S1: Agilent SureFISH probe details.Table S2: Taqman assay IDs of genes validated by qRT-PCR.Table S3: Antibodies used for immunochemistry (IHC) analysis.Table S4: Literature-based list of genes related to oral cancer.Table S5: Detailed clinicopathological and demographic characteristics of the (A) leukoplakia and (B) OSCC samples used for the aCGH and gene expression study.Table S6: Significantly recurrent CNAs identified across the (A) leukoplakia, (B) OSCC, (C) early-stage OSCC, (D) advanced-stage OSCC, (E) node negative, and (F) node positive samples.Table S7: Top 50 (A) up-regulated and (B) down-regulated genes in leukoplakia and OSCC, ordered by their log 2 fold change (LFC).Table S8: Correlation of IHC validation targets with clinicopathological parameters
Genes (13): INHBA, EIF5A2, FUS, MFAP5, DVL1, BIRC2, HOXC9, MAL, DERL3, KRT76, SLC4A1AP, BIRC3, LY6K

Column: mmc2.xlsx-Table_S4-Table_S4_Literature-based_list_of_genes_related_to_oral_cancer
Genes (550): RBPJ, ISG15, KRT8, RB1, TPP2, LPP, CSNK1G2, POLR2K, MYCL, GAL, ANO1, FCER1A, BCL6, PLGRKT, CA2, COL4A1, CDX2, CDCA3, SH3GL3, PCBP2, MYO5A, DMBT1, RASSF1, TFG, MX2, GAS6, CTNNB1, RNF217, KRT7, CCNG2, MTDH, TGIF2, STOML2, FZR1, POFUT1, MFAP5, CALML5, CAV1, RFX5, SYT10, SERPINE1, CFD, HDAC6, SLURP1, PLCD1, DEPTOR, LIN7C, CXCL2, RBP1, VCP, SLIT3, IFI44, ARPC1B, OMA1, CEACAM7, NUCB2, LRRFIP2, LZTS1, PTPRF, PGAM5, GMPS, CYP2C9, SCEL, APMAP, RECK, EPG5, THBD, LAPTM4B, TCL1B, TOP2A, KLF2, ADH1B, TP53, CCNE1, FOSB, ARG1, KRT13, CEACAM1, MYO10, TEAD4, CLU, AGO2, KRT10, PSCA, TIMP2, PYCR3, CXCL1, FCGR3A, KRT2, KRT19, DUSP1, ALDH3A2, KRT1, LTO1, PLAU, LASP1, FGF4, DPYSL2, FOS, MAP2K5, APEH, MCM4, INSR, DMD, NKX3-1, STMN1, RABAC1, TNFRSF10A, BMP7, TYRO3, CHRDL1, BCL2A1, FNTA, STMN3, FAT1, ARSA, SERPINB13, TDRKH, HLF, FZD6, CKS1B, WNT5A, DNASE1L3, MMP12, MAPK7, ECT2, FLT3, POSTN, CLCA4, NRIP1, PACSIN3, TCL1A, KRT17, UTP23, DPT, RAF1, MTAP, FHL1, MMP10, BRS3, ZNF273, CHL1, VEGFA, MAL, DBNDD2, TNFSF10, CD44, TIMP4, TGM3, RNF6, ASIC2, BST2, HSF1, FMO1, PCDH1, EXOC4, ALYREF, RAD21, NXN, TNR, CRISP3, EPSTI1, BRCA1, HAL, MUC1, DLEC1, SNAI2, COL1A2, FTL, EGFR, HPGD, FGFR1, DKK1, RARB, FJX1, CEBPB, GSDMB, TNFRSF12A, NME1, THRB, CRIP1, BIRC5, TK1, ARHGEF7, CTSD, RUNX1, NCOA2, TP63, PPARG, PAM, BSG, PRKCZ, LPAR1, CTTN, DSP, ABCD3, TSC1, FST, BCAN, PIK3CA, VHL, CYP3A5, KRT76, GSTA4, ACY1, TLN1, IGF2BP3, C8orf33, FGF3, CCDC7, IFI6, NDUFB9, EOMES, MAPK3, NCAPG, HIRA, MAOB, MICA, DPAGT1, IFIT3, ITGA3, NMU, NR2F2, AR, MYBL2, MGAM, CD38, MYB, CLDN7, RNF145, EPHB3, PSMD6, MSRB1, PAK4, FABP4, IK, NRIP2, TCF20, SLC2A3, SIRPB1, MELTF, ITGB5, JAG1, SNAI1, HDAC4, JCHAIN, CRNN, ATP6V1C1, MTNR1A, CXCL9, FAM149A, ARFGAP2, AOX1, EGR2, BCL2L1, PTK2, FOXA1, DKC1, CALD1, TXNRD1, ROBO1, BMP2, PAK1, ANXA13, FN1, GLI2, JUP, MMP3, EXT1, HIF1A, FSTL3, MLH1, COL4A6, MGP, CCL20, HSPB8, CD82, NES, DAB2, ITGB4, LGALS1, IVL, TSC2, CEACAM5, PTHLH, TOP1, PPFIA1, DMKN, ZNF707, NOTCH1, TRIM24, CRYAB, FANCD2, SCGB3A1, FPGS, EPS8, TERT, SIRPA, KRT14, HOXB7, FBXO32, PDE6H, FXYD6, IGFBP5, SEPTIN1, HMGB1, TNFRSF6B, FGF8, S100A2, SLC52A2, NOP53, ABCB1, PZP, RPL15, PDGFB, SRGAP3, BRCA2, SOD2, PDPN, MST1, VDR, TOMM34, EZH2, SERPINB12, CCND1, LGALS7, NPM1, STAT1, FADD, HOXC9, BIRC2, SLC25A11, GAD1, TAF2, EVPL, RAB1A, KIF4A, TRIO, DCAF13, PARP1, TPBG, PTEN, TMPRSS11B, BCL2, PAX5, IMPDH2, MMP11, SPARC, RIMS2, PTPRG, CDH17, SERPINB3, MICB, CTSL, FOXN3, CLDN1, INS, KLK13, MRPL13, GRB2, RPL36AL, REL, ELF3, PRKDC, HPSE, XPC, ESR1, SERPINB2, MMP13, HOXA10, CXCL10, CDH3, COL1A1, SERPINB7, DSE, MMP7, PLA2G7, SLC2A1, ATP2A2, PSPN, RAPGEF6, GPRC5A, ACVR2B, PTPRZ1, MYOC, MFAP4, SMDT1, TGFBR3, APC, GTSE1, SERPINB5, DCTD, LY6K, PUF60, THRA, ERBB3, DCN, RHCG, C1S, PRTFDC1, ATP2B1, GLRX, SLC29A3, COX5B, CD1A, ATM, COMMD5, CASP8, SERPINB4, USP18, SOX2, SLC7A4, LRRC32, LPL, MGLL, CTSB, CDK6, MMP1, IL15, VMA12, CEACAM6, ITPKA, ADIPOQ, SYK, ETS1, NDRG1, PPP1R3C, ECM1, IFI30, MED30, RAD54B, CDKN1B, FOXO1, GNLY, NCOA3, GRINA, ATR, DPYSL3, CKMT1B, INHBA, BMI1, ATG7, CDKN2B, PADI1, FES, PODXL, MEIS1, KIFAP3, RRAS2, PCSK6, GPX3, CDH11, MAGEA4, PTGS2, DCTN3, HRAS, MRPL16, LAMA3, IL1RN, SF1, PPP1CA, PRELP, SHC1, MSH3, DHRS2, SHANK2, TXNIP, CXCL8, HMMR, CXCR2, TPD52L2, CDK2AP1, CREB3, CCL15, ADAM12, ERBB2, TNC, TBX1, VAV3, TMEM123, CDK1, ALDH9A1, BTG3, CDKN1C, LRP12, ABCA8, YWHAZ, UBA7, DHCR24, ACTG2, KLF7, DBI, HSP90B1, FANCG, SALL2, RARG, KRT4, SPINK5, EMP1, CA9, PLD1, TMEFF1, UNC13B, KANK1, CTDSPL, SPP1, SERPINB11, DCC, UBE2Z, TAL1, EN1, GSPT2, RAD18, ABL1, SH3BP4, MYC, CDCA2, AKT1, LAMC2, MC2R, PARVB, GPD1L, LLGL2, MALT1, HSP90AA1, PLA2G2A, TGFBR2, FGF19, YAP1, CES2, MMP9, FHIT, ZIC2, GREM1, GRM7, VEGFC, CDH1, CSRNP1, NKX2-3, CXCL12, APOC1, PLIN1, RASSF2, NUDCD1, ENDOU, TGFBI, CHRAC1, ANKRD1, CDKN2A, CCND2

Column: mmc2.xlsx-Table_S6-B-Unnamed_13; mmc2.xlsx-Table_S6-B-Unnamed_14
Genes (13): MMP11, AKT1, ANO1, PLGRKT, FHIT, VEGFA, MYC, CDKN2A, EGFR, SLC52A2, NOTCH1, TMPRSS11B, SALL2

Column: mmc2.xlsx-Table_S6-B-Unnamed_16
Genes (9): SLC52A2, NRIP1, EGFR, VEGFA, CLDN7, ECT2, MMP11, ANO1, SALL2

Column: mmc2.xlsx-Table_S6-B-Unnamed_18
Genes (10): CDKN2A, MMP11, SLC52A2, SALL2, ECT2, CLDN7, EGFR, ANO1, VEGFA, NRIP1

Column: mmc2.xlsx-Table_S6-B-Unnamed_20
Genes (6): NRIP1, VEGFA, CLDN7, SALL2, ECT2, SLC52A2

Column: mmc2.xlsx-Table_S6-B-Unnamed_24
Genes (10): HRAS, TNFSF10, SALL2, CDKN2A, MMP11, ITGA5, CLDN7, SLC52A2, VEGFA, BTG3

Column: mmc2.xlsx-Table_S6-C-Unnamed_13; mmc2.xlsx-Table_S6-C-Unnamed_14
Genes (6): CDKN2A, ROBO1, AKT1, TMPRSS11B, USP18, FHIT

Column: mmc2.xlsx-Table_S6-C-Unnamed_15
Genes (7): PLPP2, USP18, SRRM3, MXRA8, NACC2, PCOLCE, PROS1

Column: mmc2.xlsx-Table_S6-C-Unnamed_19
Genes (7): SRRM3, PCOLCE, ADSS1, NACC2, PROS1, USP18, PLPP2

Column: mmc2.xlsx-Table_S6-C-Unnamed_24
Genes (6): HRAS, FADD, ROBO1, CDKN2A, SLC52A2, USP18

Column: mmc2.xlsx-Table_S6-D-Unnamed_13; mmc2.xlsx-Table_S6-D-Unnamed_14
Genes (12): FHIT, SLC52A2, CDKN2A, PLGRKT, MYC, ANO1, ROBO1, SALL2, TMPRSS11B, AKT1, MMP11, EGFR

Column: mmc2.xlsx-Table_S6-D-Unnamed_16
Genes (11): FPGS, ANO1, SALL2, EGFR, MMP11, NRIP1, ECT2, SLC52A2, SERPINE1, CDKN1C, CLDN7

Column: mmc2.xlsx-Table_S6-D-Unnamed_18
Genes (12): CDKN1C, CDKN2A, NRIP1, FPGS, CLDN7, ANO1, MMP11, ECT2, SALL2, SLC52A2, EGFR, SERPINE1

Column: mmc2.xlsx-Table_S6-D-Unnamed_20
Genes (6): SALL2, SERPINE1, SLC52A2, CLDN7, ECT2, NRIP1

Column: mmc2.xlsx-Table_S6-D-Unnamed_24
Genes (9): SERPINE1, SALL2, BTG3, CDKN2A, SLC52A2, TNFSF10, MMP11, FPGS, ROBO1

Column: mmc2.xlsx-Table_S6-E-Unnamed_13; mmc2.xlsx-Table_S6-E-Unnamed_14
Genes (10): SERPINE1, SLC52A2, MMP11, CDKN2A, AKT1, TMPRSS11B, WNT5A, SALL2, FHIT, EGFR

Column: mmc2.xlsx-Table_S6-E-Unnamed_16
Genes (9): MMP11, NRIP1, SERPINB13, EGFR, WNT5A, SALL2, CLDN7, SLC52A2, SERPINE1

Column: mmc2.xlsx-Table_S6-E-Unnamed_18
Genes (10): SLC52A2, CLDN7, NRIP1, SERPINB13, EGFR, MMP11, CDKN2A, SERPINE1, WNT5A, SALL2

Column: mmc2.xlsx-Table_S6-E-Unnamed_20
Genes (6): SLC52A2, NRIP1, SERPINB13, CLDN7, SALL2, SERPINE1

Column: mmc2.xlsx-Table_S6-E-Unnamed_24
Genes (8): HRAS, SERPINE1, SLC52A2, MMP11, BTG3, FADD, CDKN2A, SALL2

Column: mmc2.xlsx-Table_S6-F-Unnamed_13; mmc2.xlsx-Table_S6-F-Unnamed_14
Genes (9): EGFR, FN1, CHL1, ROBO1, FHIT, MYC, PLGRKT, TMPRSS11B, AKT1

Column: mmc2.xlsx-Table_S6-F-Unnamed_15
Genes (10): CRBN, PARD3, PTPN13, CD274, CNST, PROS1, PLPP2, EGFR, ETV4, MTAP

Column: mmc2.xlsx-Table_S6-F-Unnamed_16
Genes (5): MTAP, SLC52A2, FN1, ECT2, EGFR

Column: mmc2.xlsx-Table_S6-F-Unnamed_17
Genes (10): PLPP2, CD274, PTPN13, EGFR, TRIP13, PROS1, CRBN, CNST, PARD3, OVOL1

Column: mmc2.xlsx-Table_S6-F-Unnamed_19
Genes (10): PTPN13, MTAP, ADSS1, PLPP2, ETV4, PARD3, CRBN, CD274, PROS1, SRRM3

Column: mmc2.xlsx-Table_S6-F-Unnamed_21
Genes (5): CCND1, SPAG16, RNASEH2C, MTAP, INF2

Column: mmc2.xlsx-Table_S6-F-Unnamed_24
Genes (5): ROBO1, SLC52A2, TNFSF10, CCND1, FN1

Column: mmc2.xlsx-Table_S7-A-Table_S7_A_Top_50_up-regulated_genes_in_leukoplakia_and_OSCC_ordered_by_their_log_2_fold_change_LFC
Genes (43): PDLIM3, TMTC1, LGR4, RSRC2, CA2, CRLF1, PTPRZ1, ADAMTS5, CSTA, SPTLC3, IL27, FLRT3, CAND1, CTSC, ARSJ, TNNT1, WNT3, FLG, ZC3H7B, EGR2, CCL27, PDK4, IRX2, TBX15, EREG, MUCL1, DOCK11, LRP12, C5orf46, KRT9, SPIN4, NEXN, CDH16, SERPINB7, PRSS36, CFAP251, PCLAF, IGFL2, CARD18, SYNM, IL37, STAR, CAMK2N2

Column: mmc2.xlsx-Table_S7-A-Unnamed_5
Genes (45): PTHLH, OASL, DHRS2, MISP, FLRT3, IFIT1, GALNT6, CXCL11, WARS1, CXCL10, VEGFC, SPOCD1, BATF2, CFAP251, SH2D5, CXCL9, MMP3, FOXL2, TNFRSF12A, BST2, GBP5, CYP27B1, SERPINE1, TNC, USP18, GBP1, FST, PLAU, IFI44L, PDPN, MMP10, SPP1, ARSJ, GSDME, MUCL1, KLF7, CA2, IDO1, PLAAT2, RSAD2, HMGA2, IFIT3, IFI6, ITGA3, TREM2

Column: mmc2.xlsx-Table_S7-B-Table_S7_B_Top_50_down-regulated_genes_in_leukoplakia_and_OSCC_ordered_by_their_log_2_fold_change_LFC
Genes (46): CEACAM1, PPP1R3C, FUT6, CD79A, CD19, GPX3, PSCA, KRT19, CXCL17, FKBP11, PIM2, MEI1, KRT4, KRT81, POU2AF1, CXCL1, NYX, FAM3B, CXCL13, FCN1, FAM20A, PNOC, ALOX12, PITX1, FPR1, ECM1, ELF3, SMR3A, COL1A1, TNFRSF17, CLCA4, CD177, KRT3, PRSS27, CLDN7, DACT2, TMPRSS2, ADGRF1, BAMBI, COL11A1, PRSS22, FMO2, MUC20, FCRL5, SPAG4, TMPRSS11A

Column: mmc2.xlsx-Table_S7-B-Unnamed_5
Genes (46): DACT2, NMU, SCEL, GATM, FRZB, CXCL12, FAM3B, CTSG, HPGD, TMPRSS11D, MUC20, PMEL, ALOX12, ENDOU, LY6G6C, SPINK5, KRT13, SH3GL3, DAPL1, KRT19, KLK12, CD79A, FMO2, KLK13, FAM3D, HBB, CRNN, PITX2, HOPX, DNASE1L3, TMPRSS11A, COMP, SPINK7, MFAP4, SH3BGRL2, PPP1R3C, SLURP1, PTGDS, ALDH3A1, CD177, KRT4, CGNL1, KRT3, CLCA4, RDH12, GPX3
